Paper: PMC10040186
Gene lists read by software from the paper's tables and supplementary files (Rummagene). Names were converted to human gene symbols, whatever the organism studied; row order is not kept.

Column: v1.xml-Table_2-Nearest_gene
Genes (10): ABCG1 CCDC102A DHCR24 FAM167B IL6R PLEKHF1 SLC26A8 SPIDR TTC7A ZFPM1

Column: v1.xml-Table_5-Nearest_gene
Genes (5): C9orf72 DHCR24 FKBP5 IL6R SPIDR
